Gene lists read by software from the paper's tables and supplementary files (Rummagene). Names were converted to human gene symbols, whatever the organism studied; row order is not kept.

Genes (6): ACTB B2M CD74 COL1A1 COL3A1 FOS
Column: jptm-2023-11-21.nxml-Table_2-Cluster_1

Genes (9): APLP2 B2M CD24 COL9A3 GPX3 MT1G PDCD4 SFRP1 SLC26A7
Column: jptm-2023-11-21.nxml-Table_2-Cluster_2

Genes (10): APLP2 APP CD24 COL9A3 FCGBP GPX3 MT1G PDCD4 SFRP1 SLC26A7
Column: jptm-2023-11-21.nxml-Table_2-Cluster_3

Paper: PMC10792275
